Paper: PMC6689395
Source: Rummagene, which extracts columns of genes from supplementary tables. Genes are given as human symbols even where the study used another organism, and not in the table's order.

Column: v1.xml-Table_2-Gene_ID
Genes (26): ABHD15 ADAM11 BRCA1 CNTN2 DNAH17 ELMOD3 FGFR1 FREM1 GREB1 IL7R KIF2B LAMA5 LRIG3 OR4S1 OTX2 PADI1 PLEKHG4 POU4F2 RNF43 SLC25A5 TENM1 TGM4 TNFRSF11B UNC5D USP18 WDHD1
